Paper: PMC6413716
Source: Rummagene, which extracts columns of genes from supplementary tables. Genes are given as human symbols even where the study used another organism, and not in the table's order.

Column: fphys-10-00171.nxml--Gene
Caption: ornithine aminotransferase (OAT), were downregulated by AM (P < 0.05), and FMT downregulated GPT2 (**Table 4**)  Expression of amino acid metabolism-related genes in the liver of piglets in the AM, FMT, and CO groups on days 7 and 211GPT2ARG1TATASS1AOC2ALAS2GATMOAT
Genes (8): ALAS2, AOC2, ARG1, ASS1, GATM, GPT2, OAT, TAT
